Source: Rummagene, which extracts columns of genes from supplementary tables. Genes are given as human symbols even where the study used another organism, and not in the table's order.

Genes (30): SEMA5A, CNTN4, OXT, MAPK8IP2, CADPS2, FOXP1, ASH1L, CHD2, NRG1, DMD, FOXP2, AUTS2, ARHGAP32, APC, NBEA, ARID1B, GRIN2B, CHD8, LRRC7, POU3F2, TSC2, KMT2A, SHANK2, PRKDC, ANK2, FEZF2, NF1, WDFY3, ANKRD11, UBA6
Column: elife-33676-supp1.xlsx-Table_S6-gene_symbol; elife-33676-supp1.xlsx-Table_S6-hsapien_homolog
Caption: and depleted in OXT neurons. Among the 22,472 expressed genes (at RPKM > 0.1, **Supplementary file 1**)  Table Legends (Excel tables attached as separate tabs in a single file).Table S1. Differential gene expression analysis of OXT Input vs. IP samples for all expressed genes. Table S2. Comparison of significant OXT neuron gene enrichment using Nugen Ovation RNA-seq System V2 kit vs. Nugen Ovation SoLo RNA-seq system. Table also includes comparison of differential gene expression between OXT neurons, Cort inhibitory interneurons, and Ntsr1 layer VI corticothalamic neurons versus their respective input RNA samples, as well as an overall OXT-IP versus pooled Cort-IP and Ntsr1-IP samples to assess specificity for these genes that were enriched in OXT neurons. Table S3. Gene Ontology analysis in OXT neurons. Enriched and depleted GO terms from differential expression analysis of OXT Input vs. IP. Table S4. Differential gene expression analysis of OXT-IP vs. Cort-IP and Ntsr1-IP samples for all expressed genes. Table S5. Gene ontology enrichment analysis for genes differentially expressed in OXT-IP vs. Cort-IP and Ntsr1-IP samples Table S6. OXT enriched mouse model genes in SFARI. List of genes enriched in OXT neurons implicated in genetic animal models of autism spectrum disorder (ASD) by the Simons Foundation Autism Research Initiative (SFARI). Table S7. OXT enriched human genes in SFARI. List of genes enriched in OXT neurons implicated in ASD by the SFARI Human Gene Module using the subset of mouse-expressed genes with human homologs. Table S8. Differential gene expression analysis of control IP vs. Bdnf-e1 -/- IP samples. Table S9. Gene Ontology analysis in OXT neurons with disruption of BDNF signaling. GO terms enriched from differential expression analysis of control IP vs. Bdnf-e1 -/- IP samples. Table S10. BDNF-dependent OXT genes in SFARI. List of genes perturbed in OXT neurons following disruption of BDNF signaling that are implicated in autism spectrum disorder (ASD) by the Simons Foundation Autism Research Initiative (SFARI)

Genes (131): MYO9B, SETD5, CGNL1, BIRC6, FRMPD4, NF1, UNC80, DAPK1, CADPS2, TRIP12, PHF8, CEP135, NOS1, ATRX, UTRN, HUWE1, UBA6, GRIN2B, LRRC7, CNTN4, OGT, NIPBL, MAP2, GSN, CAMTA1, JMJD1C, ACTN4, CHD2, DST, PCDH15, NEFL, MED12, KMT2A, DMD, APC, KMT2C, SHANK2, FEZF2, CREBBP, VPS13B, SLIT3, DMXL2, KMT5B, CHD8, KAT6A, ANKRD11, MYO5A, NBEA, PRPF39, ZBTB20, SMC3, NAV2, TNRC6B, ARHGAP32, CSMD1, TET2, FOXP2, TAF1, CACNA1B, SMARCA4, AHDC1, CEP290, HERC2, HDAC6, ANK3, NSD1, EP300, TH, AKAP9, CDC42BPB, MED13, NCOR1, CNKSR2, TRIO, SND1, NTRK3, PDE4B, GALNT14, KDM6A, RB1CC1, SEMA5A, MAPK8IP2, EPC2, ESR2, CECR2, UBR5, SETD2, AUTS2, SMC1A, ANK2, SYNE1, CNTN6, GABRQ, SRCAP, DOCK10, KANK1, SMARCA2, BTAF1, SCN9A, SETBP1, NRG1, PHIP, TSC2, TTN, DYNC1H1, EP400, ASH1L, OXT, CDH9, ASPM, POU3F2, CACNA1A, PDE1C, HCFC1, KIF5C, TANC2, DLGAP1, ABCA7, FOXP1, CTTNBP2, HYDIN, MSN, STXBP5, PHRF1, UNC13A, WDFY3, PRKDC, ARID1B, DEPDC5, AVP, ARNT2
Column: elife-33676-supp1.xlsx-Table_S7-gene_symbol

Genes (130): MYO9B, TRIO, DMXL2, PRPF39, DLGAP1, KMT2A, ARHGAP32, KAT6A, TH, PHRF1, ANK2, KMT5B, DYNC1H1, ARNT2, ARID1B, DAPK1, MED12, CNTN6, NRG1, SEMA5A, HUWE1, CDH9, NAV2, PHF8, DOCK10, MED13, PCDH15, NTRK3, NIPBL, AUTS2, RB1CC1, GABRQ, HYDIN, CHD2, UBR5, BTAF1, ASH1L, AHDC1, FRMPD4, FOXP2, AVP, SMC1A, ESR2, SETD5, TRIP12, PDE4B, KDM6A, SYNE1, SHANK2, ANK3, PRKDC, MYO5A, TNRC6B, HERC2, OXT, CACNA1A, CREBBP, SCN9A, NBEA, SETBP1, BIRC6, SLIT3, DEPDC5, GALNT14, ANKRD11, CAMTA1, GSN, AKAP9, PHIP, ZBTB20, HDAC6, CADPS2, KANK1, WDFY3, CNKSR2, APC, GRIN2B, ASPM, JMJD1C, CTTNBP2, NCOR1, CNTN4, MAP2, CEP290, KMT2C, POU3F2, SND1, ATRX, UTRN, KIF5C, CHD8, STXBP5, EPC2, LRRC7, MAPK8IP2, HCFC1, TAF1L, SMARCA2, ACTN4, NF1, UNC13A, SMARCA4, TET2, TSC2, TANC2, SMC3, CSMD1, NSD1, FOXP1, MSN, CDC42BPB, CECR2, CGNL1, TTN, EP400, UNC80, CACNA1B, NOS1, DST, VPS13B, ABCA7, SETD2, FEZF2, PDE1C, CEP135, DMD, OGT, EP300, NEFL, UBA6
Column: elife-33676-supp1.xlsx-Table_S7-hsapien_homolog

Genes (5): RELN, POU3F2, GAD1, ERBB4, NRP2
Column: elife-33676-supp1.xlsx-Table_S10-gene_symbol; elife-33676-supp1.xlsx-Table_S10-hsapien_homolog

Paper: PMC6135608
